Paper: PMC7062901
Gene lists read by software from the paper's tables and supplementary files (Rummagene). Names were converted to human gene symbols, whatever the organism studied; row order is not kept.

Column: 41467_2020_14908_MOESM4_ESM.xlsx-tumor_C_gen-gene
Caption: For each tumor, a panel of candidate mutations (median number of loci: 47, range: **1**)  Supplementary Data 1
Genes (51): ABCF2, ADAD2, ADAMTS8, ADCY1, ADGB, ALLC, ANK2, CDH19, CMYA5, DRD5, DZIP1, EGLN2, FAT4, FLG, GABBR2, GUCA1A, INF2, JAKMIP1, KCNA4, KL, KRAS, KRT83, LRBA, LRRC66, LRRTM3, MCRS1, MTTP, MYH11, MYH13, NALCN, NCKAP5, NOS1, NUP58, OR2L13, OR4K14, PCDHGC3, PDCD11, POM121, POMT2, RTN4R, SEL1L3, SLC26A1, TFPT, TIAM1, TMEM131L, TSHZ3, UGT1A3, VWF, ZIC1, ZNF229, ZNF800

Column: 41467_2020_14908_MOESM4_ESM.xlsx-tumor_D_gen-gene
Caption: For each tumor, a panel of candidate mutations (median number of loci: 47, range: **1**)  Supplementary Data 1
Genes (53): ACER1, ANKRD1, BSND, BTBD18, CARMIL1, CASR, CCKBR, CD109, CISH, CPT2, CPZ, DLGAP2, DNAH17, ELAPOR2, FAM171B, FBXO46, FHAD1, GGT5, GH2, GPAM, GPI, GRID2, HGF, ISLR2, ITGA4, KEL, KRAS, NEUROD1, OR1L1, OR52N4, OR8S1, PCDHB15, PCDHGA2, PI15, PPP1R3C, PRR23A, PTPRS, RALGAPA1, RASAL3, RC3H1, RGS9, RSRP1, SAFB2, SCN11A, SMG7, SNAPC4, SPTA1, TBX18, TBX5, TEP1, TUBGCP6, WDR5B, ZNF534

Column: 41467_2020_14908_MOESM4_ESM.xlsx-tumor_F_gen-gene
Caption: For each tumor, a panel of candidate mutations (median number of loci: 47, range: **1**)  Supplementary Data 1
Genes (41): A2ML1, APC, ASNSD1, CD84, CFAP58, CLK3, DDX43, ELOVL4, GRIK5, GYS1, IGSF10, LARS1, MAL2, MAN1C1, MAPKBP1, MASP1, MLH1, MPO, MTMR4, MTTP, MYO18B, NLRP14, NPEPPS, NR1H4, NRXN1, OPTN, OTOF, PCDHB6, PCNX2, PGM1, RBBP6, RBM12B, RGPD4, TGFBR1, TMEM132B, TVP23A, VWA8, ZNF33B, ZNF560, ZNF565, ZNF99

Column: 41467_2020_14908_MOESM4_ESM.xlsx-tumor_H_gen-gene
Caption: For each tumor, a panel of candidate mutations (median number of loci: 47, range: **1**)  Supplementary Data 1
Genes (25): ADGRV1, ATP1A3, CASC3, CCDC102B, CLEC1B, CPQ, CYP7B1, DCAF4L1, DUOX1, EXO1, FAF2, FLG, FPGT-TNNI3K, GLI3, HERC6, LMAN1, MPDZ, OBSCN, PLD5, RNF213, SBF2, SLC22A16, TCHH, VCAN, ZKSCAN5

Column: 41467_2020_14908_MOESM4_ESM.xlsx-tumor_J_gen-gene
Caption: For each tumor, a panel of candidate mutations (median number of loci: 47, range: **1**)  Supplementary Data 1
Genes (28): ATRN, BLTP1, CCDC81, DHX57, DNAAF9, GARRE1, IFT122, KCNA2, KIT, KRAS, MLF1, NCBP1, NLRP7, NRXN1, OR10AG1, PCDHA6, PCLO, PRKD1, PSMA2, RYR2, SLC9A9, SLIT2, SOCS5, TFRC, THPO, THSD7B, USP28, XIRP2

Column: 41467_2020_14908_MOESM4_ESM.xlsx-tumor_K_gen-gene
Caption: For each tumor, a panel of candidate mutations (median number of loci: 47, range: **1**)  Supplementary Data 1
Genes (38): ABLIM3, ALPI, ANKRD50, ANXA7, APC, CACNA1D, CHST12, CREB5, DSCAM, EMC3, EML3, FAM186A, FBH1, FRG2B, GALC, GALNT15, GALNTL6, IMPG1, KIAA0825, MAP3K1, MMUT, MYBL1, NEUROD1, OR7C2, PTBP3, RYR3, SDCCAG8, SKIC3, SLC6A17, TDRD9, TENM4, TMEM200A, TNC, TRPV6, UNC13A, ZNF341, ZNF583, ZNF641

Column: 41467_2020_14908_MOESM4_ESM.xlsx-tumor_M_gen-gene
Caption: For each tumor, a panel of candidate mutations (median number of loci: 47, range: **1**)  Supplementary Data 1
Genes (11): APC, CDH1, MEFV, PDGFRA, POLQ, PSG1, PTGER3, RNF17, SAMD9, TET2, ZNF540

Column: 41467_2020_14908_MOESM4_ESM.xlsx-tumor_R_gen-gene
Caption: For each tumor, a panel of candidate mutations (median number of loci: 47, range: **1**)  Supplementary Data 1
Genes (46): ACLY, ADAMTS1, ADGRD1, ARID1A, ARL8B, ATMIN, AUTS2, BACH1, CACNA2D4, CENPE, COL6A2, COL6A5, CYLD, DIS3L, DISP3, ESPNL, ETNPPL, FANCM, GRXCR1, KRIT1, KRT39, KRTCAP2, LIFR, LRTM3, MAP2, MATN4, MMP16, MYO3A, NLRP11, NLRP7, OLFM3, OR4A15, PTCHD3, RAPH1, SIN3B, SLC1A3, SNTG1, SPTA1, SYT10, TMEM175, TMPRSS11F, TP53, TTN, USP15, ZNF382, ZNF541

Column: 41467_2020_14908_MOESM4_ESM.xlsx-tumor_T_gen-gene
Caption: For each tumor, a panel of candidate mutations (median number of loci: 47, range: **1**)  Supplementary Data 1
Genes (35): A2M, ABCA9, ADGRV1, ANKRD11, APC, BMP10, BTBD7, CA11, CETN1, CHD9, CNTN1, CNTN6, DOP1A, GPLD1, HNRNPCL1, LRFN5, LRP1B, LRRK2, MYCBP2, NBPF10, NCAN, NIPBL, PPIAL4G, PRAMEF1, PTPRB, SEC22B, SEC24B, SLAMF6, SLC8A1, SNRNP200, TENM4, TP53, XKR4, ZFHX4, ZNF804B

Column: 41467_2020_14908_MOESM4_ESM.xlsx-tumor_U_gen-gene
Caption: For each tumor, a panel of candidate mutations (median number of loci: 47, range: **1**)  Supplementary Data 1
Genes (27): ADAMTSL3, APC, ATP10A, CDC20B, ELF1, EML1, FDXACB1, FOXI1, KCNJ1, KNG1, MAP1A, NKAIN2, PCDHGC4, PEG3, PLG, PROS1, RSU1, SPAM1, SYNE1, TAS2R43, THOC1, UNC79, UPP1, YTHDC2, ZC3H13, ZNF540, ZNF676

Column: 41467_2020_14908_MOESM4_ESM.xlsx-tumor_W_gen-gene
Caption: For each tumor, a panel of candidate mutations (median number of loci: 47, range: **1**)  Supplementary Data 1
Genes (65): ADGRV1, AHNAK, AKTIP, ANO2, APC, ARMC2, BACE2, BNC2, BRCA2, BRD2, CC2D2A, COL22A1, CPXM1, CTNNB1, DNAH9, DSG1, DYNC1H1, EEF1A2, FBLN7, FBXW8, FLG, FRS2, GBP3, GSDMC, HDAC4, HECW2, ITPR3, JUP, LAMB4, LGR5, LRRK2, MAP2, MRPL51, MYBL2, NFKBIB, NUP210, PAXIP1, PCDHAC1, PDILT, PIK3C2B, PSMB8, PTPRD, RABGAP1, RBFOX1, RBM5, ROR2, SCN1A, SEMA4B, SENP7, SERINC2, SLC26A4, SPEG, SRGAP1, SYMPK, TCP11, TGM3, TMEM132D, TRABD2A, TRAPPC4, TTC28, TTN, VN1R4, ZFHX4, ZNF23, ZNF462
